Source: Rummagene, which extracts columns of genes from supplementary tables. Genes are given as human symbols even where the study used another organism, and not in the table's order.

Genes (11): CCT2 CEBPD CHAF1A HLTF JUNB MAFF MDC1 NTHL1 PKM RBM3 UHRF1
Column: zbc172.nxml--Gene_names
Caption: than 0.05. Proteins that meet the stringent cutoff and filtering criteria are shown in **Table 1**  Chromatin proteins regulated by SrcHLTFCHAF1AUHRF1NTHL1RBM3MAFFCEBPDMDC1PKM2CCT2JUNB

Paper: PMC5217677
